Paper: PMC12378236 (part 3 of 16)
Source: Rummagene, which extracts columns of genes from supplementary tables. Genes are given as human symbols even where the study used another organism, and not in the table's order.

Column: 41467_2025_62523_MOESM11_ESM.xlsx-Fig_5a-g-Unnamed_18
Genes (749): A1BG, ABHD11, ABHD12, ABLIM3, ABO, ACP3, ACSL1, ACSS1, ACTN4, ADAM10, ADAMTS1, ADD3, ADGRF1, ADGRG1, AFAP1L1, AGR2, AGR3, AHR, AKAP12, AKR1C1, AKR1C2, ALCAM, ALDOA, AMOT, AMOTL2, ANKRD1, ANKRD13A, ANXA1, ANXA11, ANXA13, ANXA2, ANXA4, ANXA8L1, AP1G2, AP1S3, AQP3, ARF6, ARHGAP29, ARID5B, ARPC3, ARRDC1, ARRDC4, ARSJ, ASAH1, ASS1, ATF3, ATL2, ATP1A1, ATP6AP1, ATP6V1B1, ATP6V1G1, B2M, B3GNT2, B3GNT3, B4GALT4, BACE2, BACH1, BBLN, BCL2L1, BCL6, BEND5, BICDL2, BID, BLNK, BMP2K, BMP3, BSPRY, BTC, BTG2, BTG3, C17orf58, C19orf33, C1orf116, CA2, CALB2, CALM2, CALML4, CAMK2D, CAPG, CAPN1, CAPN2, CAPS, CARHSP1, CASP4, CAST, CAT, CAV2, CBLC, CCDC3, CCDC51, CCDC85A, CCL19, CCL28, CCN1, CCN2, CCND1, CCNG2, CCNL1, CCNO, CD36, CD55, CD74, CD81, CD9, CDA, CDC42EP3, CDH1, CDH26, CDKN1A, CDKN2AIP, CDS1, CEBPB, CEBPD, CELF4, CERCAM, CERS3, CFB, CFLAR, CGN, CHI3L2, CIB1, CITED2, CITED4, CLDN1, CLDN23, CLDN3, CLDN4, CLDN7, CLDN8, CLDN9, CLIC1, CLIC3, CLINT1, CLU, CMTM8, CNGA1, CNR1, CNTNAP2, COL8A1, COMT, CPM, CPNE2, CPXM2, CPZ, CRABP2, CRACDL, CRB3, CREB3L2, CREG1, CRIP1, CRIP2, CRYAB, CRYL1, CSRNP1, CTSB, CTSD, CXADR, CXCL1, CXCL16, CXCL17, CXCL2, CXCL6, CYBRD1, CYP4B1, CYSTM1, DAPP1, DAZAP2, DBNDD2, DCAF11, DCDC2, DDIT3, DDRGK1, DEFB1, DEGS2, DHCR24, DHRS2, DHRS4, DMKN, DMRT3, DMTN, DOCK3, DOK6, DSC2, DSC3, DSG2, DTNA, DUSP1, DUSP16, DUSP5, DYNLT3, DYRK2, ECE1, ECHDC2, EDN2, EEF1A1, EFEMP1, EFEMP2, EGR1, EGR2, EHF, EIF1, EIF4A2, ELF1, ELF3, ELF5, EMC2, EML4, EMP1, ENC1, ENDOD1, EPCAM, EPGN, EPS8L1, EPS8L2, ERBB2, EREG, ERLEC1, ERMP1, ERP27, ERRFI1, ETHE1, EVPL, EXPH5, EZR, FAM114A1, FAM124A, FAM174A, FAM217B, FAM3D, FAU, FBP1, FBXO2, FBXO32, FBXO34, FCGRT, FGF12, FHDC1, FHIT, FHL2, FLRT3, FOLR1, FOS, FOSB, FRMPD4, FTH1, FXYD3, GABRB2, GADD45A, GADD45B, GALK1, GALNT3, GAS1, GBP1, GBP2, GBP5, GBP6, GCNT1, GDA, GDPD3, GGT6, GJB2, GLIPR2, GNG4, GPC5, GPR37, GPRC5A, GPX4, GRAMD2B, GRB7, GREM2, GREP1, GRHL3, GRN, GSDMD, GSN, GSTM4, GSTT2B, GUCY1A2, GXYLT2, H1-2, H2AC6, H2AJ, H3-3B, HACD4, HCAR2, HEBP1, HEBP2, HERPUD1, HES1, HES4, HEXA, HEY1, HHATL, HIF3A, HLA-B, HLA-C, HLA-DMA, HLA-DPA1, HLA-DPB1, HLA-DQA1, HLA-DRA, HLA-DRB1, HLA-DRB5, HLA-E, HMGN3, HOMER2, HOOK2, HOPX, HS3ST1, HSBP1L1, HSPA1B, ID4, IDH2, IER2, IER5, IFI44L, IFITM3, IGBP1, IGF2, IGFL2, IGSF9, IL1B, IL1R1, IL1RAP, IL36RN, IMMP2L, IQGAP1, IQGAP2, IRS2, ITGA6, ITM2B, ITPKC, ITPRID2, JUN, JUNB, JUND, JUP, KCND2, KCNH1, KCNJ15, KCNK1, KDM7A, KHDRBS3, KLF4, KLF5, KLF6, KRT13, KRT17, KRT18, KRT19, KRT4, KRT5, KRT6A, KRT7, KRTCAP3, LAD1, LAMB2, LAPTM4A, LAYN, LBH, LCN12, LCN2, LDAF1, LEMD1, LEPR, LEPROT, LGALS3, LGALS3BP, LIMCH1, LIPH, LITAF, LMAN2, LMNA, LMO4, LMO7, LMTK3, LOX, LPAR6, LPCAT4, LPIN1, LRATD1, LRP10, LRRC1, LTBR, LYPD1, LYPD3, LZTS3, MACC1, MACROD2, MAFF, MAL, MAL2, MALL, MAML2, MAP2, MAP3K1, MAP3K20, MAP3K8, MARCHF5, MARVELD3, MATN2, MB, MBP, MCL1, MEOX1, MESP1, METRNL, MFSD6, MGAT4B, MGST1, MGST2, MIF, MIF4GD, MINDY2, MISP, MPZL2, MSI2, MTURN, MUC1, MUC15, MUC16, MUC20, MUC4, MVP, MYH14, MYL12A, MYL12B, MYL9, MYLK2, MYO5B, NAALADL2, NABP1, NACA, NBEAL2, NCAM2, NCOA7, NDRG1, NDRG2, NEBL, NECTIN4, NEDD4L, NENF, NFIL3, NFKBIA, NFKBIZ, NHERF1, NIBAN2, NOAZFP, NOX5, NPC2, NPTN, NR4A1, NR4A2, NR4A3, NRARP, NRXN1, NT5E, NUCB2, NUPR1, NYNRIN, OCIAD2, OLFML2A, OPTN, P4HTM, PABPC4, PALMD, PAM, PAX9, PCBD1, PDCD4, PDE1A, PDE1C, PDGFD, PDZRN3, PERP, PF4V1, PFDN5, PGA3, PGA5, PGAP2, PIK3R1, PIM3, PINK1, PLD1, PLEKHG6, PLK2, PLLP, PLP2, PLXDC2, PLXNA2, PMAIP1, PML, POLD4, POMC, PON2, POR, PPDPF, PPFIBP1, PPIC, PPL, PPP1R13L, PPP1R15A, PPP1R1C, PPP1R3C, PPP2R2C, PRAG1, PRDM5, PRDX3, PRDX5, PRKCD, PRKCH, PRKD1, PRPS2, PRR15, PRR15L, PRSS12, PRSS2, PRSS22, PRSS23, PRSS35, PRSS36, PRSS8, PSD4, PSMB8, PSME1, PTN, PTP4A3, PURA, PXDNL, PYCARD, RAB11FIP1, RAB14, RAB15, RAB24, RAB25, RAB2A, RAB38, RAB9A, RABGAP1L, RASAL2, RASGEF1B, RASSF6, RBM47, RBMS3, REEP5, REXO2, RHOBTB3, RHOC, RHOD, RHOV, RHPN1, RIPK4, RND3, RNF144B, RNH1, RPIA, RPL10, RPL12, RPL22L1, RPL23A, RPL26, RPL28, RPL31, RPL36, RPL36AL, RPL37A, RPL38, RPL39, RPL41, RPL7A, RPS21, RPS24, RPS25, RPS27, RPS29, RPS4X, RTN4, RTTN, RUNX1, S100A10, S100A11, S100A14, S100A16, S100A2, S100A6, S100A8, S100A9, SAMD5, SAT1, SBDS, SCARA3, SCD5, SCEL, SCPEP1, SDC4, SEC62, SECISBP2L, SERP1, SERPINB2, SERPINB7, SERTAD1, SFN, SFXN4, SGK1, SGMS1, SGMS2, SGPP2, SH2D3A, SH2D4A, SH3BGRL2, SH3BP5, SH3YL1, SIAH2, SIPA1L2, SLC16A11, SLC16A5, SLC19A2, SLC25A25, SLC2A1, SLC34A2, SLC35F5, SLC44A4, SLC67A1, SLCO3A1, SLCO4C1, SLFN5, SLPI, SMARCA2, SMIM5, SMTNL2, SOD3, SORBS2, SORL1, SORT1, SP100, SPCS3, SPINT1, SPINT2, SPNS2, SPTB, SPTBN1, SPTBN2, SSR4, ST14, ST3GAL1, ST6GALNAC5, STAP2, STING1, STK17B, STS, STT3B, STXBP6, SUCLG1, SULT2B1, SYNE2, SYPL1, TAC1, TACSTD2, TALDO1, TAOK3, TCEA3, TCIM, TGFBR3L, TIMP1, TJP2, TJP3, TM4SF1, TMC4, TMED3, TMEM141, TMEM176B, TMEM205, TMEM238, TMEM256, TMEM265, TMEM40, TMEM45B, TMEM59, TMEM65, TMPRSS4, TMSB10, TNFRSF12A, TNFRSF21, TNFSF13, TNFSF15, TNIK, TNNC1, TNNT1, TNNT2, TNNT3, TNS2, TOMM7, TPD52, TPT1, TRAM1, TRDN, TRIB1, TRIM16, TRIM55, TSPAN1, TSPAN12, TSPAN13, TSPAN2, TSPAN3, TSPO, TSTD1, TTC32, TUSC3, TXN, TXNIP, UBALD1, UBALD2, UBC, UBE2B, UGT2B7, UNC13B, UNC5C, UPK1B, UPK2, UPK3B, UPK3BL1, UPK3BL2, UQCRB, USP54, VAMP8, VANGL1, VASN, VGLL1, VILL, VPS37B, VSIR, VTCN1, VWA1, WFDC2, WHRN, WSB1, XBP1, XPNPEP1, YBX3, YIPF2, YPEL3, ZBTB38, ZBTB7A, ZFHX3, ZFP36, ZFP36L1, ZNF503, ZNF524, ZNF750

Column: 41467_2025_62523_MOESM11_ESM.xlsx-Fig_5a-g-Unnamed_21
Genes (820): ABCC5, ABHD11, ABHD12, ABHD17C, ABLIM3, ACAA1, ACADS, ACKR3, ACP3, ACSL1, ACSM3, ACSS1, ACSS3, ACTG1, ACTN4, ADAMTS18, ADCK2, ADGRF1, AGR2, AGR3, AGRN, AHNAK, AKAP12, AKR1C1, AKR1C2, AKT1, AKTIP, ALAD, ALCAM, ALG3, AMFR, AMOT, ANG, ANKRD22, ANP32B, ANXA1, ANXA11, ANXA2, ANXA3, ANXA4, AOPEP, AP1G2, AP2A2, APH1A, AQP3, ARF6, ARFGEF3, ARHGAP10, ARHGAP23, ARHGAP29, ARHGAP8, ARID3A, ARL4A, ARLN, ARMCX6, ARRDC1, ARSD, ASAH1, ASAP2, ATL2, ATP12A, ATP13A4, ATP1A1, ATP5MC2, ATP6V1B1, ATP8B1, B3GALT4, B3GNT3, B3GNT5, B4GALT1, BACE2, BARX1, BARX2, BBLN, BCAS1, BCAT1, BCL2L1, BCL6, BICDL2, BID, BLNK, BMP3, BSPRY, BST1, BTF3, BTG1, C17orf58, C19orf33, C1orf116, C2orf72, CAB39L, CACNG4, CAMK2D, CAPG, CAPN1, CAPN2, CAPN5, CAPNS2, CAPS, CARHSP1, CAST, CASTOR1, CAV1, CAV2, CBLC, CCDC122, CCDC51, CCNB1IP1, CCNO, CCNYL1, CD151, CD24, CD55, CD9, CDC42SE1, CDH1, CDKN2B, CEACAM6, CEBPB, CELSR1, CEP15, CERCAM, CERS3, CERS4, CFAP68, CFH, CGN, CHPT1, CHST12, CHST8, CHST9, CITED4, CLDN10, CLDN3, CLDN4, CLDN6, CLDN7, CLIC1, CLIC3, CLINT1, CMAS, CMTM6, CMTM7, CMTM8, CNDP2, CNOT11, CNTN1, COBL, COL25A1, COMMD6, COMT, CORO2A, CP, CPAMD8, CPM, CPNE2, CPNE3, CPXM2, CPZ, CRB3, CREB3L2, CRIP1, CRYBG1, CSRNP1, CTDSPL, CTNND2, CTSB, CTSC, CTSD, CTSL, CUL7, CXCL1, CXCL16, CXCL17, CXCL3, CYB561, CYB5A, CYB5R2, CYBA, CYP2F1, CYP2J2, CYP2S1, CYP2W1, DAAM1, DAPK1, DAZAP2, DBI, DBNDD2, DDI2, DEFB1, DEGS2, DMD, DMKN, DNAJB1, DOCK3, DSC2, DSG2, DSTN, DTX2, DUSP1, DUSP16, DUSP5, DYNLT1, EDN1, EEF1A1, EEF1B2, EEF1G, EFEMP1, EFNA1, EHD4, EHF, EIF2A, EIF2S3, EIF3E, EIF3H, EIF3L, ELF1, ELF3, ELF5, ELOVL1, EMC2, EMID1, EPB41L4A, EPCAM, EPHB2, EPPK1, EPS8L1, EPS8L2, ERBB2, ERBB3, ERRFI1, ERV3-1, ESRP1, ESRP2, ETHE1, EVPL, EXPH5, EYA2, EZR, F11R, FAM114A1, FAM174B, FAM3C, FAM3D, FAU, FBLN2, FDX1, FGF12, FGFR3, FHDC1, FKBP4, FOSB, FOXA1, FOXA2, FOXE1, FOXP2, FOXQ1, FUT4, FXYD3, GABRP, GALK1, GALNT3, GALNT7, GATA6, GBP2, GCNT1, GDF15, GDPD3, GFPT1, GGCT, GGH, GID8, GIPC1, GLIS3, GLMP, GLUD1, GNG4, GNL3, GOLGA2, GPC3, GPM6A, GPR137B, GPRC5A, GRB7, GRHL1, GRHL2, GRHL3, GRN, GSN, GSTA1, GSTA4, GSTP1, GSTT2B, HACL2, HCAR2, HDHD3, HEBP1, HEBP2, HERPUD1, HES4, HIC2, HID1, HIF3A, HLA-E, HMGN3, HMOX1, HOPX, HS3ST6, HS6ST2, HSBP1L1, HSD17B11, HSD17B8, HSPA1B, ICA1, ICAM4, ID4, IDH2, IER5, IGBP1, IGF2, IGFBP5, IKZF2, IL1B, IL1R1, IL36RN, IMMP2L, IMPDH2, INAVA, IQGAP1, IRAG2, IRF2, IRF5, ISL2, ISYNA1, ITM2C, ITPKC, ITPRID2, JAG1, JDP2, JMJD7, JUP, KCNA5, KCNG1, KCP, KDELR1, KDELR2, KHNYN, KIAA1328, KLF4, KLF5, KLK10, KRT17, KRT19, KRT4, KRT7, KRT80, KRTCAP2, LDAF1, LEPROT, LETMD1, LGALS3, LGALS3BP, LLGL2, LMO3, LMO4, LMO7, LMTK3, LPCAT4, LRAT, LRATD1, LRIG1, LRP10, LRP11, LRP2, LSR, LTA4H, LUZP2, LYPD3, LYPD6B, MAB21L4, MACC1, MACROD1, MAFB, MAFF, MAGI3, MAL, MAL2, MAPK13, MAPK3, MARK2, MARVELD3, MB, MBNL3, MBOAT1, MEOX1, MERTK, METRNL, MFAP2, MFGE8, MGAT1, MGST1, MID1, MINDY2, MPDZ, MPP7, MPST, MSLN, MT-ATP8, MT-ND2, MTAP, MTURN, MUC1, MUC15, MUC16, MUC20, MUC4, MYCBP2, MYCL, MYH14, MYL12A, MYL12B, MYO5B, NAALADL2, NACA, NAGK, NBEAL2, NCAM1, NDRG1, NDRG2, NEBL, NECTIN2, NECTIN3, NECTIN4, NEDD4L, NENF, NET1, NFIB, NFKBIA, NFKBIZ, NHERF1, NHSL3, NIBAN2, NIPAL3, NMD3, NOP53, NPC2, NPM1, NR2F6, NRARP, NRP1, NSA2, NSG1, NTN1, NYNRIN, OCLN, OLFML2A, OLFML2B, ORMDL2, OSBPL9, OSTC, OXA1L, OXGR1, OXTR, P2RX2, P4HB, PABPC4, PAG1, PAPSS2, PCDH1, PCDHA12, PDCD4, PDLIM4, PDLIM5, PDXDC1, PEPD, PERP, PGBD5, PHACTR2, PHLDB3, PIM3, PITX1, PLAC8, PLAGL1, PLEKHA5, PLEKHG4B, PLEKHG6, PLEKHN1, PLS3, PLSCR1, PLXNB1, PLXNB2, POF1B, POLD4, POMC, PON2, PPDPF, PPFIBP2, PPL, PPM1L, PPP1R13L, PPP1R15A, PPP1R3B, PPP2R2B, PRCP, PRDX4, PRDX6, PRKCH, PRMT2IP, PRR15L, PRSS22, PSD4, PSME1, PTPRU, PTPRZ1, PUDP, PWWP2B, PYGL, QPCT, RAB11A, RAB11FIP1, RAB25, RAB27B, RAB40B, RAB9A, RABAC1, RABGAP1L, RACK1, RALA, RAP2C, RARB, RASGEF1B, RASGRP1, RASSF7, RBM47, RCAN3, RECQL5, REEP5, REPS1, RGL2, RHOG, RHOU, RHOV, RIOX2, RIPK4, RNASE4, RND3, RNF128, RNF144B, RNH1, RPL10, RPL10A, RPL12, RPL13, RPL13A, RPL14, RPL17, RPL18, RPL18A, RPL21, RPL22, RPL22L1, RPL23A, RPL26, RPL27A, RPL28, RPL29, RPL30, RPL31, RPL32, RPL34, RPL35A, RPL36, RPL36A, RPL36AL, RPL37, RPL37A, RPL38, RPL39, RPL4, RPL41, RPL5, RPL9, RPLP0, RPS12, RPS13, RPS14, RPS15A, RPS16, RPS18, RPS2, RPS20, RPS21, RPS23, RPS24, RPS25, RPS26, RPS27, RPS28, RPS29, RPS3, RPS3A, RPS4X, RPS5, RPS6, RPS7, RPS8, RPS9, RPSA, S100A10, S100A11, S100A14, S100A16, S100A6, S100A9, S100P, SAMHD1, SAMTOR, SASH1, SAT1, SCARA3, SCEL, SCGB1A1, SDC1, SDC4, SEC11C, SELENOP, SEMA3C, SEMA3D, SERF2, SERINC2, SERP1, SERPINB2, SFXN4, SGMS1, SH2D3A, SH2D4A, SH3BGRL2, SH3YL1, SHH, SHROOM4, SIAH2, SIL1, SKAP2, SLC12A2, SLC16A5, SLC1A5, SLC20A1, SLC25A38, SLC2A1, SLC35A1, SLC37A1, SLC44A2, SLC67A1, SLC6A4, SLC7A2, SLC9A2, SLCO4C1, SLITRK6, SLK, SLPI, SMAD3, SMAGP, SMIM30, SMIM5, SMTNL2, SNCG, SNTB1, SNX5, SOD3, SORBS3, SOWAHC, SOX2, SOX21, SP100, SP110, SP140L, SPAG16, SPINK5, SPINT1, SPINT2, SPMIP8, SPNS2, SPPL2B, SPRR3, SPTSSB, SRPX2, SSH3, SSR4, ST14, ST6GALNAC2, STAP2, STARD10, STK17B, STK24, STN1, STX7, STXBP6, SUMF1, SUMF2, SVIL, SYNGR1, SYPL1, SYTL4, SYTL5, TAC3, TACSTD2, TAF1D, TAGLN2, TALDO1, TBC1D10A, TBX1, TC2N, TCN1, TDRP, TEAD3, TECR, TEN1, TENT5C, TFAP2A, TFAP2C, TFF3, TGIF1, TJP3, TLE2, TLE5, TM4SF1, TM9SF2, TMC4, TMCO4, TMED2, TMED3, TMED9, TMEM101, TMEM125, TMEM132A, TMEM147, TMEM14A, TMEM176A, TMEM176B, TMEM18, TMEM205, TMEM238, TMEM243, TMEM256, TMEM265, TMEM40, TMEM45B, TMEM54, TMEM79, TMOD3, TMPRSS13, TMPRSS3, TMPRSS4, TMSB4X, TMT1A, TNIP1, TNNT3, TOMM20, TOP6BL, TPD52L1, TPT1, TRAF4, TRIM16, TRIM2, TRIM38, TRIM9, TRIQK, TSC22D3, TSC22D4, TSPAN12, TSPAN13, TSPAN5, TSPAN6, TSTD1, TTC9, TXN, UACA, UBAC2, UBALD2, UBL3, UCP2, UGP2, UPK1A, UPK1B, UPK2, UPK3B, UPP1, USO1, USP25, UXT, VAMP8, VANGL1, VEGFC, VGLL1, VPS37B, VPS37C, VSIG2, VSIR, VTCN1, VWA1, WDR13, WDR45B, WEE1, WFDC2, WIPI1, WNT2, WNT4, WNT7B, WSB1, WWC1, WWC2, XBP1, YIPF2, YPEL3, ZBTB38, ZBTB7A, ZDHHC12, ZFHX3, ZFP36L2, ZNF581

Column: 41467_2025_62523_MOESM11_ESM.xlsx-Fig_5a-g-Unnamed_24
Genes (660): A1BG, ABI1, ACAA2, ACKR3, ACSL1, ACSL4, ACTG1, ACTN4, ADAM9, ADAMTSL5, ADCY2, ADD3, ADGRF4, ADK, ADM, ADRB2, AGR2, AHNAK, AHNAK2, AHR, AKAP9, ALCAM, AMACR, AMIGO2, AMPH, AMTN, ANG, ANKH, ANOS1, ANXA1, ANXA2, ANXA4, ANXA5, ANXA8, ANXA8L1, AOPEP, AP3S1, APH1A, APOD, APP, ARAP2, AREG, ARHGAP10, ARHGAP6, ARID5B, ARL4D, ARPC2, ARTN, ATF3, ATF4, ATP12A, ATP6V0E1, ATXN10, AVPI1, B4GALT1, BAG1, BAG3, BARX1, BCAM, BCL11A, BCL6, BHLHE40, BICD2, BLVRB, BTBD6, BTF3, BTG1, BTG2, BTG3, C12orf57, C1D, C6orf141, C9orf72, CALB2, CALD1, CAMLG, CAPG, CAPN2, CAPN6, CAPNS2, CAV1, CAV2, CAVIN1, CBLB, CCDC184, CCDC34, CCN1, CCN2, CCND2, CD151, CD24, CD44, CD55, CD59, CD68, CD81, CD9, CDC25B, CDC42EP3, CDCA4, CDH6, CDK6, CDKN1A, CDKN2B, CENPP, CEP15, CERCAM, CFAP251, CFH, CHD3, CLCF1, CLDN1, CLIC1, CLIP4, CMIP, CMTM8, CNTN1, CNTN4, COL14A1, COL4A4, COL4A5, COL4A6, COL5A1, COPS2, COX7A2L, CP, CPNE3, CPNE8, CREG1, CRIM1, CRTAP, CRYAB, CRYZ, CSRNP1, CTBS, CTDSPL, CTNNA3, CXADR, CXCL16, CYBRD1, CYP2S1, CYP2W1, CYSLTR1, CYYR1, DAPK3, DAZAP2, DCBLD1, DCN, DGKA, DIPK2A, DKK3, DLC1, DLL1, DNAJB1, DNAJC12, DR1, DSC2, DSC3, DSG2, DSG3, DST, DSTN, DTNB, DUSP1, DUSP23, EBPL, ECE1, EDIL3, EDN1, EDN2, EEF1A1, EFEMP1, EFEMP2, EFNA1, EGFR, EGLN3, EGR1, EHD2, EHF, EIF1, EIF2A, EIF3E, EIF3H, EIF4A2, ELF1, ELF4, ELL2, EMP3, ENDOD1, ENTREP1, EPS8L2, ERRFI1, ETHE1, ETS2, EXOC6B, EXOSC7, EYA2, EZR, F11R, F3, FAM114A1, FAM3C, FAU, FBL, FBLN1, FBLN2, FBN2, FBXO32, FGFR2, FGFR3, FHL1, FILIP1L, FLRT2, FN1, FNDC1, FOS, FOSL2, FOXA1, FOXE1, FOXQ1, FRAS1, FRMD6, FST, FSTL3, FTH1, FTL, FXYD3, FXYD5, FZD6, G0S2, GAA, GADD45A, GADD45B, GALNT18, GALNT3, GALNT5, GCNT1, GGH, GINM1, GJA1, GLS, GNL1, GOPC, GPC1, GPC3, GPNMB, GPR137B, GPR87, GPRC5A, GRAMD2B, GSN, H1-0, H3-3B, HACD4, HADHB, HAUS4, HCAR2, HCAR3, HCFC1R1, HES1, HIF3A, HLA-E, HMGN3, HPN, HS3ST5, HSD17B11, HSD17B8, HSPA1B, HSPB1, HTRA1, ICAM4, ICAM5, ID1, ID3, ID4, IDS, IER3, IER3IP1, IFITM1, IFRD1, IGBP1, IGF1R, IGFBP7, IL1RAP, IL1RN, IL6R, IMMP2L, IMPDH2, INHBA, IQCJ-SCHIP1, IQGAP1, IRF6, ISOC1, ITGA2, ITGA3, ITGA4, ITGA6, ITGB4, ITM2A, IVNS1ABP, JAG1, JUN, JUNB, JUND, KATNA1, KCNS3, KCTD11, KDELR1, KDSR, KIF13A, KIFC3, KLF10, KLF5, KLF6, KLHL13, KRT14, KRT15, KRT16, KRT17, KRT19, KRT5, KRT6A, LAMA3, LAMB3, LAMC2, LAPTM4A, LBH, LDAF1, LDLRAD4, LGALS3, LGALS7, LGR6, LIMK2, LIMS1, LMNA, LMO3, LMO7, LMTK3, LPAR3, LPCAT2, LRAT, LRIG1, LRIG3, LRRC8A, LTA4H, LTBP4, LURAP1L, LUZP2, LYLDT1, LYPD6B, MALL, MALT1, MAMDC2, MAOA, MAP3K5, MARVELD1, MBNL3, MET, METAP2, MFAP4, MGAT1, MLLT3, MMP10, MORC4, MRPS24, MSX2, MT-ATP8, MT-ND2, MXI1, MXRA7, MYADM, MYH9, MYL12B, MYLK, MZT2A, MZT2B, NAB2, NACA, NAV2, NCF2, NCKAP5, NDFIP2, NDN, NDRG1, NEDD4, NEDD9, NENF, NFE2L2, NFIB, NMRK1, NOP53, NPC2, NPM1, NPNT, NPTN, NR3C1, NR4A1, NRG3, NRXN1, NRXN3, NSA2, NUPR1, OCIAD2, OLFML2A, OSBPL10, OSBPL9, OSER1, OSR1, P3H2, PALLD, PARD3, PARP4, PAWR, PAX9, PCBP2, PCDH18, PDGFA, PDLIM1, PDLIM4, PDLIM5, PDPN, PDS5B, PERP, PFDN5, PGAP4, PHLDA2, PITX1, PJA2, PLAU, PLP2, PLPP4, PLS3, PMEPA1, PNRC1, POLD4, POLE4, POLR1D, POU2F2, PPFIBP1, PPP1R13L, PPP1R14C, PPP1R15A, PPP1R1B, PPP1R3B, PROS1, PRRG4, PRSS12, PRSS35, PSME1, PTGER4, PTGS2, PTHLH, PTPN14, PTPRZ1, PXDC1, PYGL, RAB13, RAB24, RAB25, RAB27B, RAB38, RAB9A, RABAC1, RACK1, RAP2B, RARG, RASSF6, REEP5, RGS10, RGS2, RHOB, RHOC, RHOG, RNASE4, RND3, RNF128, RNF144B, RNF39, RNH1, RPL10, RPL10A, RPL12, RPL14, RPL19, RPL22, RPL28, RPL30, RPL32, RPL34, RPL35A, RPL36, RPL36A, RPL36AL, RPL37, RPL37A, RPL39, RPL41, RPL7, RPL9, RPS13, RPS15, RPS18, RPS21, RPS23, RPS24, RPS25, RPS26, RPS27, RPS27A, RPS28, RPS3, RPS3A, RPS4X, RPS5, RPS6, RPS7, RPS8, RRAS, RSL24D1, S100A10, S100A11, S100A16, S100A2, S100A6, SARAF, SAT1, SBDS, SBSPON, SCARA3, SDC1, SELENOM, SELENOP, SEMA3D, SERINC1, SERINC3, SERP1, SERPINB5, SERPINE1, SERTAD1, SESN3, SF3A2, SFN, SGK1, SH2D3A, SLC27A6, SLC2A1, SLC38A2, SLC3A2, SLC40A1, SLITRK6, SMAD3, SMARCA2, SNAI2, SORBS3, SOSTDC1, SOWAHC, SOX2, SOX6, SP100, SPARC, SPINT1, SPINT2, SPTSSB, ST6GALNAC2, STARD10, STARD13, STIM1, STK17A, STK26, STOM, STON2, SULF2, SVBP, SYCE1L, SYF2, SYNGR2, SYPL1, TACC1, TACSTD2, TAF1D, TAGLN2, TAGLN3, TBX1, TCEA3, TFAP2A, TGFB1I1, TGFBI, TGFBR2, TGFBR3L, TGIF1, THOC3, TIMP3, TINAGL1, TINCR, TLCD3A, TLE2, TLE5, TM4SF1, TMED3, TMEM117, TMEM154, TMEM18, TMEM243, TMEM263, TMEM40, TMEM43, TMEM45A, TMEM45B, TMEM54, TMEM59, TMOD3, TMT1A, TNC, TNFAIP8, TNFRSF12A, TNFSF15, TOMM20, TOMM7, TP63, TPT1, TRAF3IP2, TRAM1, TRIM29, TRPC6, TSC22D3, TSPAN12, TSPAN13, TSPAN4, TSPAN5, TSPO, TUBA4A, TXNIP, UBC, UBE2B, UBE2E3, UGT1A6, UGT2B7, UPP1, UQCRC1, VASN, VEGFB, VGLL3, VIM, VSNL1, WASF2, WFDC5, WLS, WNT2, WNT4, WNT6, WNT7B, YBX3, YIPF2, ZBTB38, ZFP36, ZFP36L2, ZNF385A, ZNF395, ZNF503, ZNF581

Column: 41467_2025_62523_MOESM11_ESM.xlsx-Fig_5a-g-Unnamed_27
Genes (606): ABI3BP, ABRACL, ACKR3, ACSS1, ACTN4, ADAMTS1, ADGRG1, ADK, ADRB2, AGR2, AGRN, AHNAK, AHNAK2, AJUBA, AKAP9, ANOS1, ANXA1, ANXA4, AOPEP, APCDD1, APP, ARC, AREG, ARHGEF19, ARID5B, ARL4A, ARL4D, ARL6IP6, ARL8A, ARPC2, ARSI, ARTN, ASS1, ATF3, ATF5, BCAM, BCHE, BCL11A, BCL11B, BEX2, BEX3, BID, BLNK, BLVRB, BRINP1, BTF3, BTG1, BTG3, C1orf21, CA9, CALD1, CALHM2, CAPG, CAPN12, CAPNS2, CAV1, CAV2, CAVIN1, CAVIN2, CBLC, CCDC102A, CCDC3, CCN1, CCNB1IP1, CCND2, CCND3, CD151, CD44, CD46, CD55, CD81, CD9, CDCA4, CDCA7, CDCP1, CDIN1, CDV3, CEBPA, CEBPB, CEP15, CERCAM, CERS6, CHD3, CITED4, CLDN1, CLDN19, CLDN8, CLIC1, CLMB, CMTM3, CNTN1, COL16A1, COL17A1, COL21A1, COL4A5, COL4A6, COL5A1, COL5A2, COXFA4L2, CPA4, CREB3L1, CRIM1, CRTAP, CTDSPL, CTNNAL1, CTNNBIP1, CXCL14, CYBRD1, CYP2W1, CYTH2, CYYR1, DBI, DCN, DEGS1, DGKA, DLK2, DLL1, DMD, DNAH11, DNAJB1, DOCK8, DOK4, DR1, DSC2, DSC3, DSG2, DSG3, DST, DSTN, DUSP23, DUSP5, ECH1, EDN1, EDN2, EEF1D, EFEMP1, EFNA1, EGF, EGFR, EGLN3, EGR1, EHD2, EIF1, EIF3E, EIF3H, ELF4, EMP1, EMP3, ENPP1, EPPK1, EPS8L2, ERF, ESD, ETS2, F12, F2RL1, FAM3C, FAT2, FAU, FBLN1, FBLN2, FBN2, FERMT1, FGFR2, FGFR3, FHL3, FILIP1L, FJX1, FLRT2, FN1, FOS, FOSL2, FOXQ1, FRMD6, FST, FSTL3, FTH1, FXYD3, FXYD5, GABRE, GADD45A, GADD45B, GALNT18, GALNT3, GATA3, GJA1, GJB2, GJB3, GJB5, GJB6, GNAI1, GPC1, GPNMB, GPR87, GPRIN1, GPX7, GREP1, GRIK1, GRK6, H1-0, H3-3B, HAUS4, HCFC1R1, HECA, HERPUD1, HIF3A, HLA-E, HMGN3, HPN, HRAS, HSPA1B, HSPB1, HSPB8, HTRA1, IER2, IER3, IFNGR1, IGBP1, IGF2, IGFBP3, IGFBP6, IGSF8, IL17RE, IMMP2L, INPP4B, IQCJ-SCHIP1, IQGAP1, IRX1, IRX2, IRX4, ITGA2, ITGA3, ITGA4, ITGA6, ITGB1BP1, ITGB4, ITGB5, ITGB6, ITM2A, IVNS1ABP, JUN, JUNB, JUND, JUP, KCNG1, KCNS3, KDSR, KIF13A, KIFC3, KITLG, KLC3, KLF4, KLF5, KLF6, KLF8, KLHDC8B, KLRG2, KREMEN2, KRT14, KRT15, KRT16, KRT17, KRT19, KRT40, KRT5, LAD1, LAMA3, LAMB3, LAMB4, LAMC2, LARGE2, LDAF1, LDHA, LEF1, LFNG, LGALS7, LGALS7B, LGR6, LIMA1, LMF2, LMNA, LMO1, LRIG1, LTBP4, LYPD6B, MAFB, MAN1A1, MAOA, MAPK13, MCUB, MED10, MED30, MEF2A, MET, METTL8, MGAT4C, MGME1, MINDY2, MIPEP, MOB3B, MORC4, MPPED1, MSN, MT-ATP8, MT1E, MT2A, MTMR11, MXI1, MYC, MYCL, MYL12B, MYOF, NAB2, NACA, NAV2, NDFIP2, NDN, NDRG1, NEDD4, NEDD9, NENF, NFE2L2, NFIB, NFKBIA, NGF, NMRK1, NPM1, NPR3, NR3C1, NR4A1, NSA2, NSG1, NTF4, NTN4, NXPH4, OLFM2, OSBPL1A, P3H2, P4HA2, PALLD, PAMR1, PCBP2, PCDH7, PCSK9, PDE4D, PDGFA, PDLIM1, PDLIM2, PDLIM4, PENK, PERP, PEX5L, PHGDH, PHLDA2, PIK3C2G, PKP3, PLA2R1, PLAU, PLEKHA1, PLEKHF2, PLP2, PLPP4, PMAIP1, PNRC1, POF1B, POLE4, POLR1D, POU3F1, PPFIBP1, PPP1R13L, PPP1R14A, PPP1R14B, PPP1R14C, PPP1R15A, PPP1R1B, PRRG4, PRXL2A, PTGS2, PTPN14, PTPRZ1, PXN, RAB13, RAB25, RAB38, RAB4A, RAB7B, RAB9A, RAC3, RACK1, RALBP1, RALYL, RAP2B, RAP2C, RARG, RBIS, RBMS1, REPS1, RETREG1, RGS10, RHOBTB1, RHOD, RIPK4, RND3, RNF19A, RPL10, RPL10A, RPL11, RPL12, RPL13, RPL14, RPL17, RPL18, RPL19, RPL21, RPL22, RPL23A, RPL24, RPL26, RPL27A, RPL29, RPL30, RPL32, RPL34, RPL35A, RPL36, RPL36A, RPL36AL, RPL37, RPL37A, RPL38, RPL39, RPL41, RPL5, RPL7, RPL7A, RPL9, RPLP1, RPS13, RPS14, RPS15, RPS15A, RPS18, RPS21, RPS23, RPS24, RPS25, RPS26, RPS27, RPS27A, RPS28, RPS29, RPS3, RPS3A, RPS4X, RPS5, RPS6, RPS7, RPS8, RSL1D1, RSL24D1, RYK, S100A10, S100A11, S100A14, S100A16, S100A2, S100A6, SACK1B, SDC1, SECTM1, SELENOP, SEMA3A, SEMA3D, SEMA3E, SEMA3F, SERPINB10, SERPINB5, SERPINB7, SERPINE1, SERPING1, SERPINH1, SERTAD1, SFN, SGCE, SGK1, SH2D3A, SH3BGRL, SKAP2, SLC16A7, SLC1A3, SLC25A26, SLC25A48, SLC27A3, SLC2A1, SLC2A4RG, SLC38A2, SLC3A2, SLCO3A1, SLITRK1, SLITRK6, SMAD1, SMAD3, SNAI2, SNCG, SNX3, SOCS1, SORBS3, SOSTDC1, SOX15, SOX6, SPARC, SPINT1, SPTSSA, SSBP2, ST14, ST6GALNAC2, STARD10, STC1, STIM1, STK24, STMN3, STON2, SULF2, SULT1B1, SULT1E1, SVIL, SYPL1, SYT10, TAF1D, TAGLN2, TANC1, TAX1BP3, TCEA3, TCEAL1, TCEAL9, TECR, TENT5B, TFAP2A, TFAP2B, TFAP2C, TGFBI, TGIF1, TH, THBS2, THOC6, TIMP3, TINCR, TMEFF2, TMEM117, TMEM168, TMEM237, TMEM243, TMEM40, TMEM43, TMEM45A, TMEM54, TMOD3, TNC, TNFAIP8, TNFRSF12A, TNFRSF19, TNFSF15, TNNT1, TOM1L1, TOMM20, TOMM7, TP63, TP73, TPST2, TRIM29, TRIQK, TRPC6, TSPAN4, TSPEAR, TSPO, TSTD1, TTC39A, TUBA4A, TUSC1, TXNIP, UBE2B, UBE2E2, UBE2E3, UQCRC1, VGLL1, VGLL3, VIPR1, VPS36, VWA2, WFDC5, WNT10A, WNT10B, WNT16, WNT3, WNT4, WNT6, WNT7A, WNT7B, YBX3, YWHAH, YWHAZ, ZFP36L2, ZNF385A, ZNF581, ZNF706, ZNRF3

Column: 41467_2025_62523_MOESM11_ESM.xlsx-Fig_5a-g-Unnamed_30
Genes (744): ABCA12, ABHD17A, ABI1, ACAD11, ACKR4, ACP3, ACSL1, ACSS1, ACTN4, ACTR3, ADAMTS19, ADAMTSL4, ADGRG1, ADI1, ADK, ADRB1, AGPAT2, AGR2, AHNAK, AHR, AKTIP, ALDH3B2, AMFR, AMN, AMOT, ANK3, ANKRD50, ANOS1, ANXA1, ANXA2, ANXA4, ANXA8L1, AOPEP, AP1G2, APCDD1, AQP3, ARAP2, ARF6, ARFIP1, ARHGAP23, ARHGAP29, ARHGEF19, ARHGEF28, ARHGEF7, ARL4A, ARL4D, ARL6IP6, ARL8A, ARLN, ARPC2, ARRDC1, ATF3, ATL2, ATP2B4, ATP6V1B1, ATP8B1, BAIAP2, BARX2, BBOX1, BCHE, BCL11A, BCL11B, BICD2, BID, BLNK, BMP7, BNIPL, BOK, BSPRY, BTF3, BTG1, BTG2, BTG3, BZW2, C1orf116, C1orf21, CAB39L, CALD1, CALHM2, CAPG, CAPN1, CAPN12, CAPNS2, CASP1, CASP4, CAST, CAV2, CBLC, CCDC102A, CCN1, CCND3, CD24, CD44, CD47, CD55, CD9, CDC42EP1, CDC42SE1, CDCP1, CDKN1A, CDKN2A, CDKN2B, CEBPA, CEBPB, CEBPD, CEP15, CERCAM, CERS3, CERS4, CERS6, CHRD, CITED4, CLCA2, CLDN1, CLDN23, CLDN4, CLDN9, CLEC2B, CLIC1, CLIC3, CLIC5, CLIP1, CMTM8, CNGA1, CNTN1, COBL, COL5A3, COMT, COMTD1, COXFA4L2, CPA4, CPTP, CPXM2, CRABP2, CRB3, CRIM1, CSRNP1, CSRP1, CSTA, CTDSPL, CTNNBIP1, CTNND1, CTSC, CXADR, CXCL14, CYB5A, CYB5R2, CYBRD1, CYP1A1, CYP2W1, DAZAP2, DBI, DBNDD2, DCXR, DEGS1, DGKA, DLK1, DLX5, DMKN, DNAJB1, DOK4, DSC1, DSC2, DSC3, DSG1, DSG3, DSP, DSTN, DTX2, DUSP1, DUSP5, DYNLL1, EDN2, EEA1, EFNA1, EFS, EGF, EGFR, EGLN3, EGR1, EHD2, EIF1, EIF4EBP1, ELF1, ELF5, ELL2, ELOVL1, EML2, EML4, EMP1, ENDOD1, ENSA, ENTPD2, EPAS1, EPHX2, EPN2, EPPK1, EPS8L2, ERBB2, ERBB3, ESRP1, ESRP2, EVPL, EZR, F2RL1, FABP5, FAM241A, FAM3C, FAU, FBP1, FBXO42, FDX1, FERMT1, FGFR3, FHDC1, FILIP1L, FKBP4, FLNB, FLNC, FLRT2, FOS, FOSL2, FOXQ1, FTH1, FXYD3, FXYD5, GAB1, GABRP, GALK1, GALNT3, GALNT6, GAR1, GATA3, GBP2, GGCT, GID8, GIPC1, GJA1, GJB3, GJB5, GJB6, GLTP, GPC1, GPNMB, GPR137B, GPR37, GPR87, GREP1, GRHL1, GRHL2, GRHL3, GRIA2, GSN, GUCY1A1, GUCY1B1, GUK1, H1-0, H3-3B, HACL2, HCAR2, HCAR3, HDAC5, HDLBP, HEBP2, HERPUD1, HES1, HES2, HES4, HEYL, HIC2, HIF3A, HLA-E, HMGN3, HRAS, HSBP1L1, HSPA1B, HSPA4L, HSPB1, HSPB8, IDH2, IDS, IER2, IER5, IFNGR1, IGF2, IGFL2, IGSF8, IL17RE, IL18R1, IL1B, IL36RN, IMPDH2, INAVA, IQGAP1, IRF6, IRX1, IRX2, IRX4, IRX5, ISYNA1, ITGB1BP1, ITGB6, ITM2A, JAG1, JMJD7, JUN, JUNB, JUND, JUP, KANK1, KCNG1, KCTD1, KLC3, KLF4, KLF5, KLF6, KLF8, KLHDC8B, KRAS, KREMEN2, KRT1, KRT10, KRT13, KRT14, KRT15, KRT16, KRT17, KRT18, KRT19, KRT23, KRT4, KRT5, KRT6A, KRT8, KRTDAP, LAD1, LCMT1, LDAF1, LGALS3, LGALS7, LGALS7B, LGALSL, LIMK2, LMF2, LMNA, LMO7, LMTK3, LRATD1, LRP10, LRP11, LRRFIP1, LSR, LTBP4, LURAP1L, LY6G6C, LYPD3, LYPD6B, MAB21L4, MAFB, MAFF, MAL2, MAP3K8, MAPK13, MBD2, MCL1, MCUB, MED10, METRNL, MGME1, MINDY2, MPP7, MPST, MPZL2, MT-ATP8, MT-CYB, MT-ND2, MT-ND3, MT1E, MT1X, MT2A, MTMR11, MUC15, MUC16, MXI1, MYC, MYCL, MYH14, MYL12B, MYOF, NAALADL2, NAB2, NACA, NAGK, NBEAL2, NDFIP2, NDRG1, NDRG2, NEBL, NECTIN1, NECTIN4, NEDD4, NENF, NEURL1, NFIB, NFIL3, NFKBIA, NIBAN2, NIPAL1, NOTCH1, NOTCH3, NR3C1, NR4A1, NR4A2, NR4A3, NRARP, NRK, NSG1, NUPR1, NXPH4, NYNRIN, OAZ1, OLFM2, OPTN, OSBPL1A, OSTF1, OVOL1, PAIP2B, PAQR4, PARD3, PCDH1, PCSK9, PDCD4, PDGFD, PDLIM4, PDLIM5, PEPD, PERP, PGM2, PHLDA2, PHLDB3, PIAS3, PIK3C2G, PIM3, PKP1, PKP3, PLAU, PLAUR, PLBD1, PLD1, PLEKHF2, PLEKHN1, PLIN3, PLK2, PLP2, PLS3, PMAIP1, PNRC1, POF1B, POU2F3, POU3F1, PPDPF, PPFIBP1, PPL, PPP1R13L, PPP1R14B, PPP1R14C, PPP1R15A, PPP1R3B, PPP2R2B, PRAG1, PRDX6, PRRG4, PSD4, PTBP3, PTGS2, PTK2, PWWP2B, RAB11FIP1, RAB24, RAB25, RAB27B, RAB2A, RAB38, RAB3D, RAB40B, RAB40C, RAB6B, RAB7B, RAB9A, RABEP2, RALBP1, RAP2B, RAP2C, RARG, RARRES2, RASSF7, RBMS1, REEP5, RGL2, RHCG, RHOC, RHOD, RHOV, RIPK4, RND3, RNF128, RNH1, RPL10, RPL10A, RPL11, RPL12, RPL13, RPL14, RPL18, RPL22, RPL23A, RPL26, RPL27A, RPL28, RPL29, RPL30, RPL32, RPL34, RPL35A, RPL36, RPL36A, RPL37, RPL37A, RPL38, RPL39, RPL41, RPL8, RPL9, RPLP2, RPS13, RPS14, RPS15, RPS15A, RPS18, RPS20, RPS21, RPS23, RPS24, RPS25, RPS26, RPS27, RPS28, RPS29, RPS3, RPS3A, RPS4X, RPS5, RPS6, RPS7, RPS8, RUFY3, RXRA, S100A10, S100A11, S100A14, S100A16, S100A2, S100A4, S100A6, SACK1B, SCAMP2, SCARA3, SCD5, SCEL, SDC1, SELENOP, SEMA3D, SEMA3E, SEMA3F, SERINC5, SERPINB10, SERPINB13, SERPINB2, SERPINB5, SERPINB7, SERPING1, SFN, SGMS1, SH2D3A, SH2D4A, SH3GLB2, SH3YL1, SHB, SHROOM4, SKAP2, SLC10A3, SLC12A2, SLC16A10, SLC19A2, SLC1A6, SLC25A26, SLC2A1, SLC2A3, SLC2A4RG, SLC38A2, SLC3A2, SLC40A1, SLC67A1, SLCO3A1, SLPI, SMAD1, SMAGP, SMIM5, SMTNL2, SNCG, SNX3, SORBS3, SOX15, SOX9, SP6, SPAG16, SPINT1, SPNS2, SPP1, SPPL3, SPRR1A, SPRR1B, SPRR3, SPTSSA, SSBP2, ST14, ST6GALNAC2, STAP2, STARD10, STC1, STIM1, STK26, STMN3, STX19, SULF2, SULT1E1, SULT2B1, SVIL, SYNE2, SYNGR1, SYNGR2, SYTL1, TACSTD2, TAGLN2, TALDO1, TANC1, TBC1D4, TC2N, TCEA3, TCEAL1, TCEAL9, TEAD3, TECR, TENT5A, TENT5B, TFAP2A, TFAP2B, TFAP2C, TGIF1, TH, THRB, TIAM1, TICAM1, TIFA, TINCR, TMBIM1, TMED2, TMED3, TMEFF2, TMEM117, TMEM141, TMEM154, TMEM168, TMEM243, TMEM254, TMEM265, TMEM40, TMEM43, TMEM45A, TMEM45B, TMEM54, TMEM65, TMEM79, TMOD3, TMPRSS13, TNFAIP8, TNFRSF12A, TNFRSF19, TNNT1, TNNT2, TNNT3, TOB1, TP63, TPT1, TRADD, TRIM16, TRIM29, TRIQK, TRIT1, TRPC6, TRPV4, TSC22D4, TSPO, TSTD1, TTC39A, TUBA1C, TUBA4A, TUFT1, UBALD1, UBALD2, UBE2B, UBE2E2, UFM1, UPK1A, UPK1B, USP25, VAMP8, VGLL1, VGLL3, VPS4B, VSNL1, WDFY2, WNT10B, WNT3, WNT6, WNT7A, WNT7B, WWC1, WWC3, YBX3, YPEL3, YWHAZ, ZBTB7A, ZDHHC13, ZDHHC18, ZFP36, ZFP36L2, ZNF385A, ZNF524, ZNF581, ZNF675, ZNF706, ZNF750, ZNRF2
